Paper: PMC13614056 (part 1 of 2)
Source: Rummagene, which extracts columns of genes from supplementary tables. Genes are given as human symbols even where the study used another organism, and not in the table's order.

Column: oc6c00658_si_004.csv--Ensembl_id
Genes (697): AADACL3, ABCC3, ACADL, ACOXL, ACSM2A, ACSM2B, ACSS3, ACTBL2, ACTC1, ACTG2, ADAMTS17, ADAMTS5, ADGRB3, ADGRF1, ADGRF5, ADHFE1, ADM2, AFF3, AJAP1, AKNA, ALDH1L2, ALKAL2, ALOX5AP, ANGPTL4, ANKMY1, ANKRD2, ANLN, AP3B2, APLN, APLNR, AQP3, ARHGAP11A, ARHGAP4, ARHGAP9, ARHGEF28, ARHGEF39, ARK2C, ASF1B, ASNS, ASPM, ASS1, ATAD2, ATF3, ATF4, ATP10A, AURKA, AURKB, B3GNT3, B3GNT9, BARD1, BATF3, BEX2, BICC1, BICDL2, BIRC5, BLM, BRCA2, BRIP1, BTC, BUB1, BUB1B, C17orf107, C1R, C1S, C3, C9orf43, CALCB, CARS1, CASQ2, CCDC122, CCDC136, CCDC159, CCDC171, CCDC178, CCDC191, CCDC30, CCDC81, CCDC9B, CCL2, CCNA2, CCNB1, CCNE2, CCNF, CD163, CD55, CD69, CDC20, CDC25A, CDC45, CDC6, CDCA2, CDCA3, CDCA5, CDCA7, CDCA8, CDH5, CDK1, CDKN3, CDT1, CEACAM1, CEBPA, CEBPB, CEBPG, CENPA, CENPE, CENPF, CENPI, CENPK, CENPM, CENPU, CENPW, CEP128, CEP55, CER1, CFAP263, CFAP53, CHAC1, CHRNA9, CHST4, CHTF18, CIP2A, CIT, CKAP2, CKAP2L, CLDN1, CLEC4E, CLGN, CLIC6, CLSPN, CLTCL1, CNGA1, CNIH2, CNTN5, CORO1A, COX19, COXFA4L2, COXFA4L3, CPEB1, CPNE5, CPT1A, CPXM2, CRABP1, CRACR2B, CRHBP, CRYBG1, CSF2RA, CST5, CSTA, CTH, CTNNA2, CTNND2, CX3CL1, CXCL6, CXCL8, CXCR2, CXorf49C, CYP1A1, CYP26B1, CYS1, DCAF12L1, DCDC1, DDIAS, DDIT3, DDIT4, DDR2, DEPDC1, DEPDC1B, DEPP1, DHFR, DIAPH3, DIO2, DIO3, DIRAS2, DKK2, DLGAP5, DMC1, DMD, DMGDH, DNA2, DNAH17, DNM3, DOC2B, DRC1, DSCC1, DSG3, DTL, DTX3, DUSP15, E2F1, E2F2, E2F8, ECEL1, ECI1, ECM2, ECT2, EFCAB6, EGFL6, EGLN3, EGR3, EHBP1L1, EIF4EBP1, EMP1, ENPEP, EPAS1, EPHA10, ERCC6L, ERICH2, ESCO2, ESPL1, EXO1, EXTL1, FAM111B, FAM222A, FAM227A, FAM228B, FAM47E, FANCB, FANCD2, FANCM, FAT2, FBLL1, FEN1, FGF1, FGFR4, FIBIN, FIRRM, FOXB1, FOXI3, FOXL2NB, FOXM1, FSIP2, FUT9, GABRG3, GALNT5, GARIN1B, GAS2L3, GBP1, GDAP1L1, GDF15, GDF7, GINS1, GINS2, GINS3, GINS4, GJA5, GJB3, GKAP1, GMNN, GNAZ, GPAT3, GPR27, GPT2, GRIK5, GRIP2, GRTP1, GSAP, GSTA1, GSTA2, GSX2, GTSE1, GUCY1A2, H2AC13, H2AC20, H2AX, H2BC11, H2BC18, H2BC4, H2BC8, H3C10, HAS3, HASPIN, HAVCR1, HJURP, HKDC1, HMMR, HNF1B, HPN, HRK, HSPA2, ICA1L, IFRD1, IGF1, IGFBP5, IGSF10, IL20RB, IL24, IL36R, IL36RN, IL7R, INCA1, INCENP, INHBE, INSYN2B, IQGAP3, IRAK3, ISL2, ITGAM, ITGB2, ITPKA, ITPRIPL1, IVL, JDP2, KCNAB2, KCNE3, KCNF1, KCNG1, KCNIP4, KCNJ15, KCNJ2, KCNJ5, KCNK3, KCNT2, KCTD16, KDELR3, KIAA1549L, KIAA1614, KIF11, KIF12, KIF14, KIF15, KIF18A, KIF18B, KIF1A, KIF20A, KIF20B, KIF23, KIF24, KIF2C, KIF4A, KIFC1, KLF15, KLHDC7B, KLHDC9, KLHL14, KNL1, KRT16, KRT80, KRT9, KSR2, LAMP3, LARP6, LCP1, LDHA, LGALS1, LHX5, LHX8, LMNB1, LONRF2, LONRF3, LRP1B, LRRC17, LRRC32, LRRC49, LRRN3, LRRN4, LRTOMT, LTK, LURAP1L, MAD2L1, MAP2, MAP7D2, MAPK11, MARCHF1, MARCHF9, MASTL, MCM10, MCM5, MCM6, MCOLN3, MEOX1, MFAP5, MFSD2A, MGAT4C, MKI67, MKNK2, MKX, MLKL, MOK, MORN3, MORN4, MPZL2, MSC, MSR1, MT2A, MTHFD2, MUC15, MYBL1, MYBL2, MYCT1, MYL4, MYL7, MYOCD, MYPN, NBPF1, NBPF11, NBPF12, NCAPG, NCAPH, NDC80, NEFL, NEGR1, NEIL3, NEK2, NEURL2, NGEF, NHLH2, NIBAN1, NLGN1, NME5, NOG, NOL3, NOS3, NPAS3, NPIPA1, NPIPB2, NPL, NPM2, NRCAM, NRGN, NSUN7, NT5DC4, NUF2, NUPR1, NUSAP1, NXPH2, NXPH4, OBSCN, ODAPH, OIP5, OLAH, OLIG3, OPLAH, OPRK1, ORC1, ORC6, OSBP2, OSR1, OTUD1, OTUD7A, OXTR, PABPC1L, PADI1, PADI2, PALMD, PANX2, PAPLN, PAPPA2, PAX7, PAX9, PBK, PCDH10, PCDH12, PCDH18, PCDH19, PCDH9, PCK2, PCLAF, PDE4B, PDGFRA, PELI2, PEX5L, PHACTR3, PHF21B, PHF24, PHGDH, PIF1, PIMREG, PIP5K1B, PIP5KL1, PIWIL4, PKD1L1, PKMYT1, PLCH2, PLK1, PLK4, PLPP4, PLXNA4, PNMA2, PNMA6A, PNMA8C, PODXL, POLE2, POLQ, POLR3G, POP1, POTEE, POU4F1, POU5F1B, POU6F1, PPIL6, PPM1E, PRC1, PRDM16, PRKCB, PRKCE, PRKG2, PRR11, PRRG3, PRSS1, PRSS12, PSAT1, PSG9, PSMC3IP, PSPH, PTGER4, PTGS2, PTPDC1, PTPRN, PTTG1, PTX3, RAB39B, RAB3C, RAB3IL1, RACGAP1, RAD50, RAD51AP1, RAD54L, RAI2, RARRES1, RBM11, RBP7, RCN3, RENBP, REXO5, RFC5, RGS16, RGS7, RHEBL1, RIMKLA, RIMS3, RIPOR2, ROBO4, RPRM, RRAGD, RRM1, RRM2, RSPH9, RSPO4, RTKN2, RUMY2, RUNX1T1, RYR1, S100A3, S100A4, S100A9, S100P, SACK1D, SAMD12, SAPCD2, SARS1, SCN2A, SERP2, SERPINA1, SERPINB7, SESN2, SFN, SGCG, SGO1, SGO2, SH3BGR, SHCBP1, SHISA6, SHMT2, SHOX, SIRPB2, SIX2, SKA1, SKA3, SLAMF8, SLC16A14, SLC1A4, SLC1A5, SLC22A15, SLC25A10, SLC25A27, SLC34A2, SLC3A2, SLC68A1, SLC6A4, SLC6A9, SLC7A11, SLC7A2, SLC7A3, SLC7A5, SLCO4A1, SLCO5A1, SLITRK1, SMC4, SMIM10L2A, SMKR1, SMOC2, SMOX, SMTN, SNRPA1, SNTB1, SORCS1, SPAG5, SPC24, SPC25, SPP1, SRCIN1, SRRM3, SRSF2, SRXN1, STC1, STC2, STIL, STING1, SVOPL, SYBU, SYNE3, SYTL4, TAC1, TACC3, TAL1, TCEA1, TCF19, TGFB3, TGFBI, TGFBR3L, THBD, THBS1, THBS4, THSD7A, TICRR, TK1, TLL1, TLR4, TM4SF1, TM4SF18, TM6SF1, TMC4, TMEM14A, TMEM200C, TMEM232, TMEM268, TMEM52B, TMEM71, TMPRSS2, TMSB15A, TNFRSF11B, TNFSF9, TNS4, TOP2A, TOX, TPH2, TPX2, TRIB3, TRIM54, TRIP13, TROAP, TRPC4, TRPM8, TRPV2, TRPV6, TSC22D3, TSLIG3A, TTC39A, TTC39B, TTK, TUBA1B, TUBB4B, TUBE1, TUNAR, TYMP, UBD, UBE2C, UBE2T, UHRF1, ULBP1, UNC5B, UPK1B, UPP1, VEGFA, VGF, VIP, VRK1, VSTM1, WARS1, WDR31, WDR62, WDR76, WDR86, WNK2, WNK4, WNT7A, XIRP1, XRCC2, YPEL1, ZBTB8B, ZCWPW1, ZNF367, ZNF695, ZNF732, ZP4, ZWINT, ZYG11A

Column: oc6c00658_si_004.csv--Symbol
Genes (698): AADACL3, ABCC3, ACADL, ACOXL, ACSM2A, ACSM2B, ACSS3, ACTBL2, ACTC1, ACTG2, ADAMTS17, ADAMTS5, ADGRB3, ADGRF1, ADGRF5, ADHFE1, ADM2, AFF3, AJAP1, AKNA, ALDH1L2, ALKAL2, ALOX5AP, ANGPTL4, ANKMY1, ANKRD2, ANLN, AP3B2, APLN, APLNR, AQP3, ARHGAP11A, ARHGAP4, ARHGAP9, ARHGEF28, ARHGEF39, ARK2C, ASF1B, ASNS, ASPM, ASS1, ATAD2, ATF3, ATF4, ATP10A, AURKA, AURKB, B3GNT3, B3GNT9, BARD1, BATF3, BEX2, BICC1, BICDL2, BIRC5, BLM, BRCA2, BRIP1, BTC, BUB1, BUB1B, C17orf107, C1R, C1S, C3, C9orf43, CALCB, CARS1, CASQ2, CCDC122, CCDC136, CCDC159, CCDC171, CCDC178, CCDC191, CCDC30, CCDC81, CCDC9B, CCL2, CCNA2, CCNB1, CCNE2, CCNF, CD163, CD55, CD69, CDC20, CDC25A, CDC45, CDC6, CDCA2, CDCA3, CDCA5, CDCA7, CDCA8, CDH5, CDK1, CDKN3, CDT1, CEACAM1, CEBPA, CEBPB, CEBPG, CENPA, CENPE, CENPF, CENPI, CENPK, CENPM, CENPU, CENPW, CEP128, CEP55, CER1, CFAP263, CFAP53, CHAC1, CHRNA9, CHST4, CHTF18, CIP2A, CIT, CKAP2, CKAP2L, CLDN1, CLEC4E, CLGN, CLIC6, CLSPN, CLTCL1, CNGA1, CNIH2, CNTN5, CORO1A, COX19, COXFA4L2, COXFA4L3, CPEB1, CPNE5, CPT1A, CPXM2, CRABP1, CRACR2B, CRHBP, CRYBG1, CSF2RA, CST5, CSTA, CTH, CTNNA2, CTNND2, CX3CL1, CXCL6, CXCL8, CXCR2, CXorf49C, CYP1A1, CYP26B1, CYS1, DCAF12L1, DCDC1, DDIAS, DDIT3, DDIT4, DDR2, DEPDC1, DEPDC1B, DEPP1, DHFR, DIAPH3, DIO2, DIO3, DIRAS2, DKK2, DLGAP5, DMC1, DMD, DMGDH, DNA2, DNAH17, DNM3, DOC2B, DRC1, DSCC1, DSG3, DTL, DTX3, DUSP15, E2F1, E2F2, E2F8, ECEL1, ECI1, ECM2, ECT2, EFCAB6, EGFL6, EGLN3, EGR3, EHBP1L1, EIF4EBP1, EMP1, ENPEP, EPAS1, EPHA10, ERCC6L, ERICH2, ESCO2, ESPL1, EXO1, EXTL1, FAM111B, FAM222A, FAM227A, FAM228B, FAM47E, FANCB, FANCD2, FANCM, FAT2, FBLL1, FEN1, FGF1, FGFR4, FIBIN, FIRRM, FOXB1, FOXI3, FOXL2NB, FOXM1, FSIP2, FUT9, GABRG3, GALNT5, GARIN1B, GAS2L3, GBP1, GDAP1L1, GDF15, GDF7, GINS1, GINS2, GINS3, GINS4, GJA5, GJB3, GKAP1, GMNN, GNAZ, GPAT3, GPR27, GPT2, GRIK5, GRIP2, GRTP1, GSAP, GSTA1, GSTA2, GSX2, GTSE1, GUCY1A2, H2AC13, H2AC20, H2AX, H2BC11, H2BC18, H2BC4, H2BC8, H3C10, HAS3, HASPIN, HAVCR1, HJURP, HKDC1, HMMR, HNF1B, HPN, HRK, HSPA2, ICA1L, IFRD1, IGF1, IGFBP5, IGSF10, IL20RB, IL24, IL36R, IL36RN, IL7R, INCA1, INCENP, INHBE, INSYN2B, IQGAP3, IRAK3, ISL2, ITGAM, ITGB2, ITPKA, ITPRIPL1, IVL, JDP2, KCNAB2, KCNE3, KCNF1, KCNG1, KCNIP4, KCNJ15, KCNJ2, KCNJ5, KCNK3, KCNT2, KCTD16, KDELR3, KIAA1549L, KIAA1614, KIF11, KIF12, KIF14, KIF15, KIF18A, KIF18B, KIF1A, KIF20A, KIF20B, KIF23, KIF24, KIF2C, KIF4A, KIFC1, KLF15, KLHDC7B, KLHDC9, KLHL14, KNL1, KRT16, KRT80, KRT9, KSR2, LAMP3, LARP6, LCP1, LDHA, LGALS1, LHX5, LHX8, LMNB1, LONRF2, LONRF3, LRP1B, LRRC17, LRRC32, LRRC49, LRRN3, LRRN4, LRTOMT, LTK, LURAP1L, MAD2L1, MAP2, MAP7D2, MAPK11, MARCHF1, MARCHF9, MASTL, MCM10, MCM5, MCM6, MCOLN3, MEOX1, MFAP5, MFSD2A, MGAT4C, MKI67, MKNK2, MKX, MLKL, MOK, MORN3, MORN4, MPZL2, MSC, MSR1, MT2A, MTHFD2, MUC15, MYBL1, MYBL2, MYCT1, MYL4, MYL7, MYOCD, MYPN, NBPF1, NBPF11, NBPF12, NCAPG, NCAPH, NDC80, NEFL, NEGR1, NEIL3, NEK2, NEURL2, NGEF, NHLH2, NIBAN1, NLGN1, NME5, NOG, NOL3, NOS3, NPAS3, NPIPA1, NPIPB2, NPL, NPM2, NRCAM, NRGN, NSUN7, NT5DC4, NUF2, NUPR1, NUSAP1, NXPH2, NXPH4, OBSCN, ODAPH, OIP5, OLAH, OLIG3, OPLAH, OPRK1, OR10AC1, ORC1, ORC6, OSBP2, OSR1, OTUD1, OTUD7A, OXTR, PABPC1L, PADI1, PADI2, PALMD, PANX2, PAPLN, PAPPA2, PAX7, PAX9, PBK, PCDH10, PCDH12, PCDH18, PCDH19, PCDH9, PCK2, PCLAF, PDE4B, PDGFRA, PELI2, PEX5L, PHACTR3, PHF21B, PHF24, PHGDH, PIF1, PIMREG, PIP5K1B, PIP5KL1, PIWIL4, PKD1L1, PKMYT1, PLCH2, PLK1, PLK4, PLPP4, PLXNA4, PNMA2, PNMA6A, PNMA8C, PODXL, POLE2, POLQ, POLR3G, POP1, POTEE, POU4F1, POU5F1B, POU6F1, PPIL6, PPM1E, PRC1, PRDM16, PRKCB, PRKCE, PRKG2, PRR11, PRRG3, PRSS1, PRSS12, PSAT1, PSG9, PSMC3IP, PSPH, PTGER4, PTGS2, PTPDC1, PTPRN, PTTG1, PTX3, RAB39B, RAB3C, RAB3IL1, RACGAP1, RAD50, RAD51AP1, RAD54L, RAI2, RARRES1, RBM11, RBP7, RCN3, RENBP, REXO5, RFC5, RGS16, RGS7, RHEBL1, RIMKLA, RIMS3, RIPOR2, ROBO4, RPRM, RRAGD, RRM1, RRM2, RSPH9, RSPO4, RTKN2, RUMY2, RUNX1T1, RYR1, S100A3, S100A4, S100A9, S100P, SACK1D, SAMD12, SAPCD2, SARS1, SCN2A, SERP2, SERPINA1, SERPINB7, SESN2, SFN, SGCG, SGO1, SGO2, SH3BGR, SHCBP1, SHISA6, SHMT2, SHOX, SIRPB2, SIX2, SKA1, SKA3, SLAMF8, SLC16A14, SLC1A4, SLC1A5, SLC22A15, SLC25A10, SLC25A27, SLC34A2, SLC3A2, SLC68A1, SLC6A4, SLC6A9, SLC7A11, SLC7A2, SLC7A3, SLC7A5, SLCO4A1, SLCO5A1, SLITRK1, SMC4, SMIM10L2A, SMKR1, SMOC2, SMOX, SMTN, SNRPA1, SNTB1, SORCS1, SPAG5, SPC24, SPC25, SPP1, SRCIN1, SRRM3, SRSF2, SRXN1, STC1, STC2, STIL, STING1, SVOPL, SYBU, SYNE3, SYTL4, TAC1, TACC3, TAL1, TCEA1, TCF19, TGFB3, TGFBI, TGFBR3L, THBD, THBS1, THBS4, THSD7A, TICRR, TK1, TLL1, TLR4, TM4SF1, TM4SF18, TM6SF1, TMC4, TMEM14A, TMEM200C, TMEM232, TMEM268, TMEM52B, TMEM71, TMPRSS2, TMSB15A, TNFRSF11B, TNFSF9, TNS4, TOP2A, TOX, TPH2, TPX2, TRIB3, TRIM54, TRIP13, TROAP, TRPC4, TRPM8, TRPV2, TRPV6, TSC22D3, TSLIG3A, TTC39A, TTC39B, TTK, TUBA1B, TUBB4B, TUBE1, TUNAR, TYMP, UBD, UBE2C, UBE2T, UHRF1, ULBP1, UNC5B, UPK1B, UPP1, VEGFA, VGF, VIP, VRK1, VSTM1, WARS1, WDR31, WDR62, WDR76, WDR86, WNK2, WNK4, WNT7A, XIRP1, XRCC2, YPEL1, ZBTB8B, ZCWPW1, ZNF367, ZNF695, ZNF732, ZP4, ZWINT, ZYG11A

Column: oc6c00658_si_005.csv--Ensembl_id
Genes (1475): A2ML1, AADACL3, ABAT, ABCA1, ABCA4, ABCA7, ABCC3, ABHD6, ABHD8, ABTB3, ACAD11, ACADL, ACBD4, ACE, ACKR2, ACOXL, ACP5, ACSM2A, ACSM2B, ACSM3, ACSM5, ACSS3, ACTA1, ACTBL2, ACTC1, ACTG2, ACYP2, ADAM12, ADAM19, ADAMTS1, ADAMTS13, ADAMTS17, ADAMTS3, ADAMTS5, ADAMTS6, ADAP2, ADCY2, ADGRB3, ADGRF1, ADGRF5, ADGRG5, ADHFE1, ADM2, ADRA2C, AFF3, AFG2A, AGBL2, AIFM2, AJAP1, AK8, AKAP12, AKAP5, AKNA, AKR1C1, AKR1C3, ALDH1B1, ALDH1L1, ALDH1L2, ALDH3B1, ALOX5AP, ALPK1, AMD1, AMDHD1, ANGPTL4, ANKMY1, ANKRD1, ANKRD37, ANKRD63, ANLN, ANO4, ANP32E, ANXA2R, ANXA9, AP1S3, AP3B2, APC2, APELA, APLN, APLNR, AQP1, AQP3, ARG2, ARHGAP11A, ARHGAP29, ARHGAP4, ARHGAP9, ARHGDIB, ARHGEF2, ARHGEF28, ARHGEF39, ARK2C, ARL10, ARMH4, ARSJ, ASF1B, ASGR1, ASNS, ASPM, ASPNAT, ASS1, ASTN2, ATAD2, ATAD5, ATF3, ATF4, ATP10A, ATP5MC1, ATP8A2, AURKA, AURKB, B3GALT2, B3GALT5, B3GNT3, B3GNT9, BARD1, BATF3, BCAN, BCL2L2-PABPN1, BEGAIN, BEND6, BEX1, BEX2, BICC1, BICDL2, BIRC5, BLM, BMAL2, BMP5, BRCA2, BRI3BP, BRIP1, BSN, BTC, BUB1, BUB1B, C11orf96, C17orf107, C17orf113, C1orf226, C1orf74, C2orf15, C2orf81, C3orf18, C5, C5orf46, C6orf141, C6orf15, C8orf82, C9orf43, CACFD1, CACNA2D1, CACNB1, CADPS, CALCB, CALD1, CALR, CAPN6, CARMIL2, CARMIL3, CARS1, CASS4, CATSPERE, CAV1, CAVIN2, CBLN2, CBX4, CCDC122, CCDC136, CCDC15, CCDC150, CCDC159, CCDC171, CCDC178, CCDC184, CCDC191, CCDC198, CCDC30, CCDC33, CCDC40, CCDC60, CCDC80, CCDC81, CCDC92B, CCDC9B, CCKBR, CCL2, CCN2, CCNA2, CCNB1, CCND1, CCNE1, CCNE2, CCNF, CCNI, CCR1, CD163, CD163L1, CD177, CD274, CD38, CD44, CD55, CD69, CDC20, CDC25A, CDC45, CDC6, CDCA2, CDCA3, CDCA5, CDCA7, CDCA8, CDH11, CDH5, CDH6, CDK1, CDK2, CDK5R2, CDKN1C, CDKN2C, CDKN3, CDT1, CEACAM1, CEBPA, CEBPB, CEBPG, CEMIP2, CENPA, CENPE, CENPF, CENPI, CENPK, CENPL, CENPM, CENPN, CENPU, CENPW, CEP152, CEP55, CER1, CERS4, CES2, CES3, CFAP263, CFAP53, CFTR, CHAC1, CHAC2, CHRNA5, CHRNA9, CHRNB2, CHST1, CHST4, CHST6, CHST9, CHSY3, CIP2A, CIT, CIZ1, CKAP2, CKAP2L, CKS2, CLDN1, CLDN11, CLDN3, CLEC2D, CLEC4E, CLGN, CLIC6, CLSPN, CLTCL1, CLTRN, CNIH2, CNIH3, CNTF, CNTN4, CNTNAP5, COL13A1, COL1A1, COL25A1, COL4A4, COL8A1, COLEC12, CORO1A, COX16, COX19, COXFA4L2, COXFA4L3, CPA4, CPAP, CPEB1, CPLX1, CPSF4, CPT1A, CPXM2, CRABP1, CRABP2, CRACR2B, CREB5, CREBRF, CRHBP, CRIM1, CRYBG1, CSPG4, CSPG5, CST2, CST5, CTH, CTNNA2, CTNND2, CX3CL1, CXCL1, CXCL10, CXCL12, CXCL5, CXCL6, CXCL8, CXCR2, CYBRD1, CYP1A1, CYP1B1, CYP26B1, CYP27A1, CYP2E1, CYS1, DCAF12L1, DCBLD2, DCLK1, DDIAS, DDIT3, DDIT4, DDR2, DDX39A, DDX60L, DENND2D, DEPDC1, DEPDC1B, DEPDC4, DEPP1, DET1, DGCR8, DHFR, DHRS12, DIAPH3, DIO2, DIO3, DIRAS2, DIRAS3, DIS3L, DKK1, DKK2, DLGAP1, DLGAP5, DLX4, DMC1, DMD, DMGDH, DNA2, DNAAF4, DNAH17, DNAI4, DNALI1, DNM3, DNPEP, DOC2B, DOCK2, DOCK4, DPP4, DPP7, DPYD, DRC1, DRP2, DSCC1, DSG3, DTL, DTNB, DTX3, DUOX1, DUS4L-BCAP29, DUSP15, DUT, E2F1, E2F2, E2F8, EBF4, ECEL1, ECHDC3, ECI1, ECM2, ECSCR, ECT2, EDN1, EEIG2, EFCAB6, EFNB2, EGFL6, EGLN3, EGR3, EHBP1L1, EHD4, EHF, EIF1B, EIF4EBP1, ELMO3, ELOVL2, EMID1, EML6, EMP1, ENC1, ENG, ENKD1, ENPEP, ENTPD7, EPAS1, ERCC6L, ERG, ERICH2, ERO1A, ESCO2, ESM1, ESPL1, ESPN, ETNK2, EVI5, EXO1, EXTL1, F2R, F8, FABP5, FAHD2B, FAM107A, FAM111B, FAM161B, FAM184A, FAM186B, FAM222A, FAM228B, FAM24B, FAM3C, FAM47E, FANCA, FANCB, FANCD2, FANCI, FANCM, FAP, FAT2, FBLL1, FBXO2, FBXO44, FBXW10B, FBXW4, FCGRT, FEN1, FGF1, FGF18, FIBIN, FIGNL2, FILIP1L, FIRRM, FKBP11, FKBP14, FLNC, FLOT1, FMNL1, FOXB1, FOXI3, FOXM1, FOXQ1, FRAT1, FRMPD3, FRZB, FTL, FUT2, FZD10, G0S2, GABRA3, GABRA5, GABRG3, GALNT5, GARIN1B, GARIN5A, GARNL3, GARS1, GAS1, GAS2L3, GBP1, GBP2, GBP4, GCC1, GCNT3, GCNT4, GDAP1L1, GDF11, GDF15, GDF3, GDF7, GGTA1, GGTLC2, GINS1, GINS2, GINS3, GINS4, GJA1, GJA5, GJB3, GJB5, GKAP1, GLCE, GLI1, GLIPR1, GLIPR2, GLS2, GLT1D1, GMNN, GNAZ, GNG7, GOT1, GPAT3, GPR108, GPR146, GPR183, GPR27, GPR75, GPRC5A, GPSM2, GPT2, GREM1, GRIA1, GRIK5, GRIP2, GRPR, GRTP1, GSAP, GSTA1, GSTA2, GSTM4, GSX2, GTSE1, GUCY1A1, GUCY1A2, H1-0, H1-2, H2AC11, H2AC13, H2AC8, H2AX, H2BC4, H2BC5, H2BC8, H2BC9, H3C10, HAL, HAPLN3, HAS3, HASPIN, HAVCR1, HAX1, HBEGF, HDAC11, HDAC5, HELLS, HERC5, HES6, HEXD, HEXIM2, HHIP, HHLA1, HIC1, HJURP, HKDC1, HLA-C, HMCN1, HMGA2, HMMR, HNF1B, HOMER2, HOPX, HPN, HPSE, HRK, HS3ST3A1, HS3ST3B1, HSPA2, HYAL1, HYPK, IARS1, ICA1L, ICOSLG, ID1, ID3, IDNK, IER3, IFFO2, IFI16, IFI27, IFI44L, IFI6, IFRD1, IFT140, IGF1, IGFBP3, IGFBP5, IGFBPL1, IGSF10, IL18, IL20RB, IL23A, IL24, IL36RN, IL6, IL7R, ILDR1, INCA1, INCENP, INHBA, INHBE, INKA2, INPP5F, INPP5J, INSYN2B, IQCK, IQGAP3, IRAK1BP1, IRF4, IRF5, IRF7, ISG20, ISL2, ITGA11, ITGA4, ITGAM, ITGB2, ITGB3, ITPKA, ITPRID2, ITPRIPL1, IVL, JDP2, JMY, JPH2, KANK3, KCNAB2, KCNE3, KCNF1, KCNG1, KCNG3, KCNH2, KCNH8, KCNIP4, KCNJ11, KCNJ15, KCNJ2, KCNJ5, KCNJ6, KCNK10, KCNK3, KCNK6, KCNN4, KCNT2, KCTD14, KCTD16, KDELR3, KHK, KIAA1549L, KIAA1614, KIF11, KIF12, KIF14, KIF15, KIF18A, KIF18B, KIF1A, KIF20A, KIF20B, KIF23, KIF24, KIF2C, KIF4A, KIFC1, KIFC2, KISS1, KIZ, KLF15, KLF2, KLHDC7B, KLHDC9, KLHL14, KNDC1, KNL1, KPNA2, KRT16, KRT17, KRT80, KRT86, KRT9, KRTAP2-3, KSR2, LAMC2, LAMC3, LAMP3, LARP6, LASP1NB, LCA5L, LCP1, LDHA, LFNG, LGALS1, LGALS3, LGR4, LGR5, LHX4, LHX5, LHX8, LIF, LIMA1, LIPT2, LIX1, LMCD1, LMNB1, LMNTD2, LMO4, LMOD1, LNPEP, LONP1, LONRF2, LONRF3, LOXL1, LPCAT2, LPXN, LRP1B, LRRC15, LRRC17, LRRC24, LRRC27, LRRC32, LRRC37B, LRRC49, LRRC61, LRRC75A, LRRC75B, LRRN3, LRRN4, LRTM3, LTA, LTK, LURAP1L, LUZP2, LYNX1, LYPD3, LYPD6B, LYRM9, LYST, LZTS1, M1AP, MACROD1, MAD2L1, MAGED1, MAGEL2, MALT1, MAP2, MAP2K5, MAP3K7CL, MAP6, MAPK11, MARCHF1, MARCHF9, MARS1, MASTL, MBNL1, MC5R, MCF2L2, MCHR1, MCM10, MCM4, MCM5, MCM6, MCM8, MCOLN3, MCTP1, MDGA1, MELK, MEOX1, METTL22, MFAP5, MFSD2A, MGAT4C, MIA2, MIS18BP1, MKI67, MKNK2, MKX, MLPH, MMD, MMP7, MMP9, MOB1B, MOCOS, MOK, MORN3, MORN4, MOV10L1, MPP4, MPZL2, MSC, MSR1, MST1, MT1E, MTBP, MTFR2, MTHFD2, MTMR7, MUC15, MUTYH, MYB, MYBL1, MYBL2, MYCL, MYCT1, MYL4, MYL7, MYO7B, MYOCD, MYORG, MYPN, N4BP2L1, NALF2, NANOG, NAV3, NBPF1, NBPF11, NBPF12, NCAPD3, NCAPG, NCAPG2, NCAPH, NCEH1, NDC80, NDUFC2-KCTD14, NECAB2, NEDD8-MDP1, NEFL, NEFM, NEGR1, NEIL3, NEK10, NEK2, NES, NEURL1, NEURL1B, NEURL2, NEXN, NFATC1, NFKBIL1, NGEF, NHLH2, NIBAN1, NIPAL4, NKD1, NKX2-8, NLRP10, NLRP7, NME5, NMNAT3, NMRK1, NOG, NOL3, NOP53, NOX4, NPAS3, NPIPB2, NPL, NPM2, NPPB, NPR3, NPTXR, NQO1, NR4A1, NR4A3, NR5A2, NRARP, NRCAM, NRGN, NRK, NRL, NSUN7, NT5DC3, NT5DC4, NT5M, NTNG2, NTS, NUDT13, NUDT14, NUF2, NUPR1, NUSAP1, NUTM2A, NUTM2E, NXPH2, NXPH4, NYAP2, OBSCN, ODAPH, OIP5, OLAH, OLFM3, OLFML2B, OLFML3, OLIG3, OPLAH, OPRD1, OPRK1, ORC1, ORC6, OSBP2, OSBPL6, OSCP1, OSR1, OTUD1, OTUD7A, OXTR, P2RY2, P2RY6, P3H2, PABPC4L, PADI1, PADI2, PALMD, PANO1, PANX2, PAPLN, PAPPA2, PARD6A, PARP3, PARP6, PARPBP, PAX7, PBK, PCBP3, PCDH10, PCDH12, PCDH18, PCDH19, PCDH7, PCDH9, PCDHB11, PCDHGC4, PCK2, PCLAF, PDCD1LG2, PDE1C, PDE4B, PDGFB, PDGFC, PDGFRA, PDIA4, PDK4, PDLIM5, PDZK1, PELI2, PEX11G, PEX5L, PFKFB3, PGF, PGM2L1, PHACTR3, PHF21B, PHF24, PHGDH, PHLDB2, PIEZO2, PIF1, PIK3CG, PIMREG, PINLYP, PIP5KL1, PKD1L1, PKMYT1, PKN1, PLA2G4A, PLA2G7, PLAT, PLCH2, PLK1, PLK4, PLP1, PLPP2, PLPP4, PLXNA4, PNMA2, PNMA6A, PNMA8C, PNP, PODXL, POF1B, POLA2, POLE2, POLQ, POLR2L, POLR3G, POP1, POPDC2, POSTN, POTEE, POU4F1, POU5F1B, POU6F1, PPARG, PPARGC1A, PPARGC1B, PPIL6, PPM1E, PPM1M, PPP1R15A, PRC1, PRDM16, PREX2, PRICKLE2, PRKCB, PRKCE, PRKG2, PRKN, PROM1, PRR11, PRR9, PRRG3, PRSS1, PRSS12, PRSS23, PRSS35, PRUNE2, PRX, PSAT1, PSG2, PSG3, PSG4, PSG5, PSG8, PSG9, PSMC3IP, PSPH, PTAFR, PTBP2, PTCHD1, PTGER4, PTGS2, PTN, PTP4A3, PTPDC1, PTPRN, PTPRR, PTPRZ1, PTTG1, PTX3, PYCARD, PYGM, RAB39B, RAB3C, RAB3IL1, RAB43, RACGAP1, RAD51, RAD51AP1, RAD54L, RAI2, RAP1GAP, RARRES1, RARRES2, RASGRP3, RASSF1, RASSF4, RBCK1, RBFOX3, RBKS, RBM11, RBP7, RCN3, RCOR2, RELN, RELT, RENBP, REXO5, RFC3, RFLNB, RFNG, RGPD6, RGS11, RGS16, RGS5, RGS7, RHBDL3, RHEBL1, RHOV, RILPL1, RIMKLA, RIMS3, RINL, RIPPLY3, RNASE1, RNF150, RNF152, RNF157, RNF32, ROBO2, ROBO4, RP1L1, RPRM, RRAGB, RRAGD, RRM1, RRM2, RSPO4, RTKN2, RUMY2, RUMY3, RUMY4, RUNDC3A, RUNX1T1, RYR1, RYR3, S100A3, S100A4, S100A9, S100P, S1PR1, S1PR3, SACK1B, SACK1D, SACS, SAMD12, SAPCD2, SARM1, SARS1, SASS6, SCFD2, SCG2, SDSL, SEC23A, SEC24A, SELENOW, SELPLG, SEMA3C, SEMA3D, SEMA5A, SEMA7A, SERPINB7, SERTAD4, SESN2, SFN, SFRP4, SFXN2, SGCG, SGK1, SGO1, SGO2, SH3BGR, SH3GL2, SH3RF2, SHC2, SHCBP1, SHFL, SHISA6, SHISAL1, SHMT2, SHOX, SIGIRR, SIRPB2, SIX2, SKA1, SKA3, SLAMF8, SLC13A5, SLC16A14, SLC16A7, SLC18A3, SLC19A3, SLC1A4, SLC1A5, SLC22A15, SLC25A27, SLC27A2, SLC28A3, SLC30A8, SLC34A2, SLC38A4, SLC3A2, SLC48A1, SLC4A7, SLC67A1, SLC68A1, SLC6A12, SLC6A4, SLC6A6, SLC6A9, SLC7A11, SLC7A2, SLC7A3, SLC7A5, SLCO2A1, SLCO2B1, SLCO4A1, SLCO5A1, SLFN12, SLFN5, SLIT3, SLITRK4, SLITRK6, SMC2, SMC4, SMIM10L2A, SMKR1, SMOC2, SMOX, SMTN, SMURF2, SNAI1, SNAP25, SNAP91, SNRNP48, SNRPA1, SNTB1, SNTG2, SOCS2, SORBS2, SORCS1, SORT1, SOX9, SPACA6, SPAG5, SPATA17, SPATA24, SPATA6, SPATA6L, SPATA7, SPC24, SPC25, SPINK5, SPMIP8, SPOCK1, SPP1, SPRN, SPRY1, SPSB2, SPSB3, SRCIN1, SRRM3, SRRM4, SRSF2, SRXN1, ST3GAL5, ST6GALNAC6, ST8SIA4, STARD13, STC1, STC2, STIL, STING1, STK17B, STK32A, STRA6, STYXL2, SULF1, SVOPL, SYBU, SYCP2L, SYNE3, SYT6, SYTL1, SYTL2, SYTL4, TAC1, TACC3, TAFA2, TAGLN, TAL1, TATDN1, TBL1Y, TBX18, TBX20, TCEA1, TCF19, TCP11L2, TDO2, TEK, TENM2, TESK1, TEX15, TFPI, TFPI2, TGFB3, TGFBI, TGFBR3L, TGM1, TGM2, THBD, THBS1, THBS2, THBS3, THBS4, THNSL2, THSD7A, THSD7B, THY1, TICAM2, TICRR, TK1, TLL1, TLR4, TLR7, TM4SF1, TM4SF18, TM6SF1, TMC4, TMEM116, TMEM132C, TMEM14A, TMEM191B, TMEM198, TMEM232, TMEM236, TMEM240, TMEM268, TMEM278, TMEM35A, TMEM38A, TMEM50B, TMEM52B, TMEM63C, TMEM64, TMEM71, TMEM74, TMEM8B, TMIE, TMPRSS11E, TMPRSS2, TMSB15A, TNC, TNF, TNFAIP2, TNFAIP3, TNFRSF11B, TNFRSF25, TNFRSF9, TNFSF9, TNNI1, TNNT2, TNS4, TOP2A, TOX2, TP63, TPX2, TRANK1, TREML2, TRHDE, TRIB3, TRIM17, TRIM54, TRIM55, TRIM59, TRIP13, TRMT10B, TROAP, TRPC4, TRPM8, TRPV2, TRPV6, TSC2, TSC22D3, TSEN15, TSLIG3A, TSPAN14, TSPAN2, TSPAN33, TSSK6, TTBK1, TTC39A, TTC39B, TTK, TUBA1B, TUBA1C, TUBB2A, TUBB4B, TUBB8B, TUBE1, TUNAR, TXNIP, TYMP, UBD, UBE2C, UBE2L6, UBE2T, UCHL1, UGDH, UHRF1, ULBP1, UNC13A, UNC5B, UPK1B, UPP1, USP2, VAMP1, VCAN, VEGFA, VGF, VGLL2, VILL, VIP, VMAC, VPS11, VPS37D, VRK1, VRTN, VSTM1, WARS1, WDR31, WDR45, WDR62, WDR76, WDR86, WNK2, WNK4, WNT5B, WNT7A, WSCD1, XCR1, XDH, XIRP1, XPOT, XRCC2, YARS1, YJEFN3, YPEL1, YPEL3, ZBBX, ZBED6, ZBTB12, ZBTB3, ZBTB8B, ZC3H11A, ZC3H12A, ZCWPW1, ZDHHC22, ZFAND2A, ZFX, ZFYVE28, ZGRF1, ZKSCAN7, ZMYND15, ZNF280C, ZNF311, ZNF334, ZNF358, ZNF367, ZNF385C, ZNF497, ZNF501, ZNF517, ZNF519, ZNF554, ZNF558, ZNF66, ZNF695, ZNF724, ZNF732, ZNF763, ZNF778, ZNF843, ZNF844, ZNF850, ZNF853, ZP4, ZSCAN4, ZSWIM5, ZWINT, ZYG11A
